Paper: PMC13555785
Source: Rummagene, which extracts columns of genes from supplementary tables. Genes are given as human symbols even where the study used another organism, and not in the table's order.

Column: v1.xml--Gene_name
Genes (8): ALAS1, BNIP3, FUNDC1, GAPDH, JUN, MAP4K4, SLC22A16, SLC28A3
